Paper: PMC11966836
Source: Rummagene, which extracts columns of genes from supplementary tables. Genes are given as human symbols even where the study used another organism, and not in the table's order.

Column: 12913_2025_12361_MOESM2_ESM.docx-2-
Genes (13): RPS21 PSMD1 RPS15 RPS13 RPS19 RPS18 RPS5 RPS25 RPS23 RPS16 RPS17 RPS24 RPS20
